Paper: PMC10806268 (part 45 of 167)
Source: Rummagene, which extracts columns of genes from supplementary tables. Genes are given as human symbols even where the study used another organism, and not in the table's order.

Column: mmc5.xlsx-h_all_v2022_1_Hs_symbols-Unnamed_126
Genes (1501): AANAT, AARS1, ABAT, ABCA2, ABCB8, ABCG4, ABHD12B, ABI3, ACAA2, ACADS, ACBD5, ACE2, ACKR3, ACKR4, ACO2, ACSL3, ACSM3, ACTL6A, ACTL6B, ACTN4, ACTR10, ACVR1B, ACY3, ADAM9, ADAMTS12, ADAMTS19, ADCYAP1, ADD1, ADD3, ADGRB1, ADGRV1, ADIPOQ, ADNP, ADORA2B, ADRA2A, ADRA2C, ADRB3, AEN, AFG1L, AGAP4, AGER, AGT, AGTPBP1, AGTR2, AHSG, AHSP, AIF1, AK9, AKAP13, AKR1B1, AKT1, AKT2, AKT3, ALCAM, ALDH1A1, ALDH1A3, ALG5, ALKAL2, ALOXE3, ALPL, AMER2, AMN, AMOTL1, ANAPC16, ANAPC2, ANAPC4, ANAPC5, ANG, ANGPT4, ANGPTL3, ANO3, ANTXR2, ANXA1, ANXA8, AP1S1, AP3B1, APAF1, APBB1, APC, APIP, APOA1, APOE, ARB2A, ARF6, ARG1, ARHGAP35, ARHGAP44, ARHGEF19, ARHGEF37, ARHGEF7, ARID4B, ARID5B, ARIH1, ARL1, ARL6, ARL8B, ARNT, ARPC4, ASCL1, ASF1B, ATAD3C, ATF2, ATF4, ATF6B, ATG13, ATG14, ATG2A, ATG9A, ATP1A2, ATP1B2, ATP2A2, ATP2B2, ATP2B4, ATP5PO, ATP6V0A4, ATP6V0B, ATP6V0D2, ATP6V1B1, ATP6V1G2, ATP8A2, ATP8B1, ATP8B3, AURKA, AURKC, AVP, AVPR2, AWAT2, B3GALT1, B3GAT2, B3GAT3, B4GALNT4, B4GALT1, BAD, BAK1, BARD1, BAX, BBS1, BCAR1, BCAS3, BCL2, BCL2L1, BCL7B, BCL7C, BCR, BECN1, BLOC1S2, BMI1, BMP10, BMP2, BMP4, BMP6, BMP7, BMPR2, BOD1L2, BORCS5, BPHL, BRCA1, BRD7, BRD9, BST1, BTG2, C1QB, C1QTNF12, C1QTNF3, C3, C5AR2, CACNA1C, CACNA1D, CACNA1G, CACNA1I, CACNA1S, CACNB4, CALCA, CALCOCO1, CALCR, CALM1, CALM2, CALML6, CALR, CAMKMT, CAPN3, CAPN7, CAPZA2, CAPZA3, CASC3, CASP1, CASP3, CASQ2, CATSPER1, CAV2, CAV3, CAVIN3, CAVIN4, CBR4, CBS, CCBE1, CCDC40, CCDC63, CCDC85A, CCDC88A, CCL11, CCL21, CCL3, CCL3L3, CCL5, CCN3, CCNA2, CCNB1, CCNB3, CCNL2, CCNYL1, CCR2, CCR5, CCR8, CCT5, CD160, CD27, CD28, CD2AP, CD34, CD53, CD5L, CD74, CD86, CD9, CDC25A, CDC42, CDC42EP1, CDC42SE2, CDC6, CDHR3, CDK1, CDK5R1, CDK5RAP2, CEACAM1, CEACAM6, CEBPB, CELA2A, CEND1, CENPW, CEP44, CERS2, CETN2, CFAP126, CFAP65, CFP, CGB3, CHCHD3, CHD4, CHD9, CHMP3, CHP1, CHRAC1, CHRM4, CHRM5, CHRNA10, CHTF8, CIMAP1A, CIMAP3, CKAP2L, CKAP5, CKB, CKS1B, CLCC1, CLDN14, CLDN18, CLDN4, CLEC14A, CLEC2A, CLIC2, CLIC4, CLIP3, CLN3, CLU, CNGB1, CNIH4, CNN2, CNST, CNTN1, CNTN2, CNTROB, COA6, COL1A2, COL4A3, COPS3, COQ6, CORO1C, CPA2, CPEB2, CPEB3, CPNE1, CREB3L2, CREB5, CREBL2, CRHR1, CRIPTO, CRKL, CRTAM, CRYAB, CSF1R, CSF2, CSF3R, CSK, CSMD1, CSN2, CSNK1D, CSTA, CSTL1, CTF1, CTH, CTLA4, CTNNAL1, CTNNB1, CTSA, CTSB, CTSH, CTSW, CTSZ, CTTN, CWC27, CXCL1, CXCL11, CXCL12, CXCL9, CXCR4, CXCR5, CYB5A, CYB5R1, CYGB, CYLD, CYP11B1, CYP26B1, CYP27A1, CYP27B1, CYP2C19, CYP2W1, CYP3A43, CYP4A11, CYTH3, DAAM1, DAB1, DAB2, DAB2IP, DACH2, DAGLA, DAPK1, DAPK2, DBH, DCAF8L2, DCN, DCST1, DCTN1, DCTN4, DCTN6, DDIT4, DDR2, DDX21, DEFA1, DEFA5, DEGS1, DENND4C, DENND5A, DGKD, DGKE, DGKG, DHFR2, DHX15, DHX33, DIRAS1, DIXDC1, DKK1, DLAT, DLG1, DLG4, DLL1, DMTN, DNAAF11, DNAAF2, DNAJB9, DNAJC19, DOC2A, DPM1, DRD1, DSCAML1, DTNBP1, DUSP10, DUSP18, DUSP29, DUSP4, DVL1, DVL3, DYNC2I1, DYRK3, ECE1, ECT2, EDN2, EFEMP1, EFHB, EFNB2, EFNB3, EGR2, EID1, EIF2B2, EIF4A1, ELAVL4, ELF4, ELMO1, ELOVL7, EMC2, EME1, EMILIN1, EMP2, ENO3, ENPP7, ENTPD1, ENTPD4, ENY2, EP300, EPB41L5, EPHA2, EPHB1, EPRS1, EQTN, EREG, ERLIN2, ERN1, ERRFI1, ERVW-1, ESCO2, ETS1, EVX1, EXOC1, EXOG, EXOSC2, EZR, F10, F3, F5, FADD, FAIM, FAM162A, FARP1, FASLG, FBLN1, FBP1, FBXL12, FBXL20, FBXO27, FBXO39, FBXO7, FBXW7, FCER1G, FCER2, FCF1, FCGR3A, FCRL3, FES, FGF1, FGF12, FGF14, FGF21, FGF23, FGF9, FGFBP2, FGFR1OP2, FHOD3, FKBP1A, FLT1, FMO4, FOS, FOXC2, FOXH1, FOXO3, FSCN2, FSHB, FSIP2, FTO, FUCA2, FUT6, FYB1, FYB2, FZD2, FZD6, FZD8, G3BP2, GABARAPL2, GABBR1, GABRA2, GABRA6, GABRB2, GABRB3, GAL, GAL3ST2, GALNT2, GALNT3, GAS6, GATA2, GATA3, GATA4, GATA5, GBA1, GBF1, GCDH, GCH1, GCHFR, GCK, GDAP1, GDF10, GDF2, GDF3, GEMIN5, GFAP, GFER, GFM1, GFRA4, GGT6, GHR, GINS1, GINS3, GIT1, GIT2, GJA1, GJA5, GK2, GLI3, GLRB, GLRX, GLRX2, GLTPD2, GNA12, GNA15, GNAI1, GNB2, GNG10, GNG12, GNG3, GNGT1, GNL3L, GOLGA7B, GOLGA8O, GOT2, GP1BA, GP1BB, GP9, GPAT4, GPC3, GPER1, GPI, GPLD1, GPR171, GPR4, GPR84, GPRIN1, GPX2, GPX4, GRAMD2A, GRB10, GREM1, GRID1, GRID2, GRIK4, GRIK5, GRIN2A, GRIN2D, GRM2, GRM5, GRXCR1, GSTA1, GTF2A2, GTF2F1, GTF2H5, GTF3C4, GTPBP3, H2AB1, H2AC14, H2AC18, H2AC6, H2AC8, H2AX, H2BC12L, H2BC17, H2BC3, H2BC7, H2BC8, H2BC9, H3C11, H4C13, H4C2, HAND1, HAND2, HAP1, HBEGF, HBP1, HCFC2, HCRT, HDAC1, HDAC2, HDLBP, HEATR5B, HELLS, HERC2, HERPUD1, HES1, HES5, HGF, HHEX, HIF1A, HINT1, HJV, HLA-DMB, HLA-DQB1, HLA-DRB1, HLA-DRB4, HLA-DRB5, HLA-G, HMGB1, HMGB2, HMGCR, HNMT, HNRNPA2B1, HNRNPU, HOMER1, HOPX, HOXB3, HOXB6, HOXD10, HRC, HS6ST1, HSBP1, HSD17B10, HSD17B2, HSP90AB1, HSP90B1, HSPA1A, HSPA1L, HSPA2, HSPA5, HSPA9, HSPB1, HTR2B, HTT, HYAL2, HYCC1, ICAM1, IDH1, IDH3A, IDH3G, IFI44L, IFNA10, IFNA16, IFNK, IFT172, IFT20, IFT38, IFT88, IGF1, IGF1R, IGSF5, IHH, IKBKG, IL12A, IL12B, IL13, IL1A, IL1B, IL1RAPL1, IL23A, IL33, IL36A, IL36B, IL38, IL4R, IL6, IL7R, IL9, IMPG2, ING4, INHBA, INPP5K, INPPL1, INSL3, INTS13, INTS9, IQCF1, IRS1, ISCU, ISL1, ITGA1, ITGA3, ITGAM, ITGB1, ITGB1BP1, ITGB3, ITGB7, ITPR2, ITPR3, JAK2, JOSD2, JUND, KASH5, KAT14, KAT7, KCNA1, KCNB1, KCNH4, KCNIP1, KCNIP2, KCNJ11, KCNJ6, KCNK15, KCNK4, KCNQ1, KCNQ4, KCNS1, KCNT2, KDELR3, KDM2B, KDM4C, KDR, KGD4, KHK, KHNYN, KIF5A, KIF6, KIN, KIRREL1, KLC4, KLF12, KLF17, KLF4, KLHL18, KLRC2, KLRC4, KMO, KMT2D, KMT2E, KMT5C, KNTC1, KPNA1, KPNA3, KRAS, KRT18, KRTAP10-11, LAMA5, LAMB2, LAMB4, LAMP1, LAMP2, LAMP3, LAMTOR4, LAX1, LBR, LCE2D, LCE3C, LCE6A, LDHAL6B, LEF1, LEMD2, LEP, LETM1, LGALS3, LGALS7B, LGALS8, LHB, LIF, LIG4, LILRA2, LIN28A, LIPC, LIPE, LONP2, LPAR6, LPIN2, LRFN3, LRP1, LRP2, LRRC26, LRRC38, LRRIQ4, LRRK2, LRRN1, LSM3, LSM4, LTA, LTF, LYNX1, MAD2L1BP, MAEL, MAGED1, MAN2A1, MAP2K1, MAP2K4, MAP2K7, MAP3K13, MAPK1, MAPK10, MAPK12, MAPK14, MAPK15, MAPK3, MAPK8IP1, MAPK8IP3, MAPT, MAS1, MAST1, MAT2A, MBL2, MBP, MC3R, MCHR1, MECP2, MED1, MED14, MEF2D, MEGF8, MEP1B, METTL14, METTL25B, METTL3, MFF, MFHAS1, MFSD2A, MGARP, MGAT4B, MGMT, MICALL2, MID1IP1, MIF, MIS18A, MISO1, MITF, MMP1, MOS, MOV10, MPHOSPH10, MRE11, MRNIP, MRPL9, MRPS27, MT-CO2, MT1E, MT1HL1, MT2A, MTA2, MTF1, MTOR, MTPN, MYH10, MYH11, MYH7, MYL2, MYL6B, MYLIP, MYO18A, MYO5C, N4BP1, NAA80, NALCN, NANOS2, NASP, NAT10, NCOR2, NDP, NDUFA6, NDUFAB1, NDUFB1, NDUFB5, NDUFB6, NDUFS1, NDUFS3, NDUFS5, NECTIN1, NECTIN2, NEK5, NFATC2, NFKB1, NFKBIZ, NGFR, NIM1K, NIPBL, NISCH, NKD2, NLGN3, NLGN4X, NLK, NMNAT2, NMT1, NOD2, NODAL, NOL9, NOLC1, NOS3, NOTCH1, NPAS2, NPC1, NPHS1, NPHS2, NPR2, NR2F2, NR3C1, NRTN, NSD1, NSD3, NT5E, NTNG2, NTRK1, NUCKS1, NUDC, NUDT11, NUP205, NUP54, NUP62, NUP98, NUPR1, NUS1, NXF2B, ODC1, OGT, OLA1, OMA1, ONECUT1, OOEP, OR13C5, OR1E2, OR1S2, OR4L1, OR5A2, OR5AN1, OR5B17, OR5P3, OR8K5, ORC4, OSBP, OSBPL8, OSM, OSMR, OTOP1, OTX2, OXT, P2RX2, P2RX6, P2RX7, P2RY6, P3H1, P3R3URF, PAFAH1B1, PAIP1, PAN2, PANX1, PARS2, PASK, PAX2, PAX6, PBXIP1, PCID2, PCMTD2, PCSK5, PCSK9, PCTP, PDAP1, PDCD4, PDE4B, PDGFA, PDGFRB, PDK2, PDLIM4, PEA15, PEF1, PELI1, PEX7, PFKFB4, PFKM, PFN2, PGF, PGLYRP1, PGLYRP3, PGM1, PHACTR3, PHACTR4, PHC2, PHF20L1, PHF8, PI4K2B, PIF1, PIGA, PIGH, PIGM, PIH1D1, PIK3C2A, PIK3CA, PIK3CB, PIK3CD, PIK3R1, PIM2, PITHD1, PJA2, PKD2, PKM, PKP3, PLA2G10, PLA2G1B, PLA2G2D, PLA2G3, PLB1, PLD6, PLK1, PLK5, PLOD2, PLS3, PLXNA1, PLXNB3, PMEPA1, PML, PNKD, PNPLA5, PNPT1, POLD4, POLE, POLR2D, POLR2K, POLR2L, POP5, POU2F3, POU4F1, POU4F2, POU4F3, PPARD, PPARG, PPARGC1B, PPIA, PPIAL4G, PPIE, PPIL6, PPP1CA, PPP1CC, PPP1R21, PPP1R9B, PPP2R1A, PPP2R5A, PPP2R5E, PPP3CA, PPP3R1, PPT2, PRCP, PRDX1, PRF1, PRICKLE1, PRKAR1B, PRKCD, PRKCI, PRKN, PRNP, PROX1, PRRT2, PRRX1, PSG5, PSMA5, PSMB8, PSMC1, PSMD1, PSMD5, PSMD9, PSME1, PTAFR, PTBP2, PTCD1, PTGES, PTGIS, PTGS2, PTK2, PTK2B, PTPN14, PTPN3, PTPN6, PTPRD, PTPRF, PTPRJ, PTPRN2, PVR, PWP1, PYCARD, PYDC2, PYHIN1, RAB21, RAB35, RAB3GAP1, RAB4A, RABL3, RAC1, RAD21, RAD9B, RARS1, RASA3, RASAL3, RBP1, RC3H1, RCC1, RDH11, RDH12, RDX, RECQL4, RELN, RER1, RERE, RFLNA, RFX6, RGL1, RGS3, RHNO1, RHOA, RHOXF1, RIMS1, RIOK2, RIOK3, RIOX1, RIPK1, RIPK2, RNF6, ROBO1, RORB, RP1, RPA1, RPE65, RPH3AL, RPL10, RPL15, RPL22, RPL31, RPL39, RPLP0, RPP38, RPS18, RPS19, RPS23, RPS6KA3, RPS9, RPTOR, RREB1, RRP1B, RSL1D1, RTKN, RUBCN, RUNX2, RUVBL1, RYK, RYR2, S100A10, S100A2, S100A7, SAMD8, SARS1, SASH1, SCAMP5, SCARB2, SCD, SCFD2, SCN11A, SCN4A, SCNN1A, SCUBE1, SCX, SDHD, SECISBP2, SELL, SEM1, SEMA3D, SEMA5A, SENP1, SENP6, SEPTIN14, SERAC1, SERPINA1, SERPINE1, SERPINF1, SESN2, SETDB1, SETMAR, SF3B3, SFRP1, SFRP2, SFRP5, SGF29, SH2B1, SHANK2, SHISA7, SHROOM2, SIAH3, SIRPG, SIRT6, SIX3, SKIC8, SKOR1, SKP2, SLAMF6, SLC12A6, SLC13A1, SLC17A7, SLC18A3, SLC22A12, SLC25A12, SLC25A2, SLC25A42, SLC26A2, SLC26A7, SLC27A6, SLC28A3, SLC29A1, SLC2A11, SLC2A3, SLC30A1, SLC34A1, SLC34A2, SLC35D2, SLC35E3, SLC36A3, SLC39A12, SLC39A4, SLC39A6, SLC39A7, SLC39A8, SLC4A1, SLC4A8, SLC5A8, SLC5A9, SLC66A2, SLC7A5, SLC7A7, SLC8A1, SLC8A2, SLC8A3, SLC9A3, SLC9B1, SLCO1A2, SLCO3A1, SLCO4C1, SLK, SLPI, SLX1B, SMAD2, SMAD3, SMAD4, SMAP1, SMARCD2, SMARCE1, SMC3, SMC6, SMCR8, SNAI2, SNAP25, SNAPIN, SNCA, SNRNP27, SNX18, SNX2, SNX32, SOCS4, SOCS5, SOD1, SOD3, SOS1, SOX11, SOX15, SOX4, SOX9, SPACA6, SPAG6, SPAST, SPCS1, SPDL1, SPECC1L, SPHK1, SPHK2, SPICE1, SPINK1, SPIRE1, SPOCK1, SPTA1, SPTB, SREBF1, SRPK1, SRR, SRSF1, ST13, ST14, STAMBPL1, STARD6, STAT5B, STEAP1, STK11, STK26, STPG4, STT3A, STX4, STXBP4, STXBP5, SUB1, SUMO1, SUMO2, SURF4, SVBP, SWAP70, SYAP1, SYK, SYNJ1, SYNJ2BP, SYNPO, SYT11, SYT17, SYT4, SYT8, TACR1, TAF4B, TAFA2, TAPT1, TARDBP, TBC1D10A, TBC1D3B, TBX21, TBX3, TCAF1, TCAP, TCTN1, TDRD1, TEK, TEKT2, TEP1, TERT, TESC, TET3, TEX2, TFE3, TGFB1, TGFB2, TGFBR1, TGFBR2, TGFBR3, TGM1, THADA, THBS1, THBS2, THOC2, TIAM1, TIFAB, TIMELESS, TIMM9, TIPRL, TLR4, TMBIM6, TMED10, TMED9, TMEM108, TMEM170A, TMEM176A, TMEM25, TMEM259, TMIGD2, TMOD3, TNF, TNFRSF19, TNFRSF4, TNFSF11, TNFSF13B, TNFSF18, TNNC2, TNXB, TOP3A, TP53, TPCN1, TPPP, TPR, TPX2, TRA2B, TRAF6, TRAIP, TREM2, TRIB2, TRIM25, TRIM27, TRIM37, TRIM59, TRIM71, TRIM9, TRMT10A, TRPC6, TRPM4, TRPV4, TSC1, TSC2, TSHB, TSPO2, TTBK2, TTC36, TTK, TTL, TUBA3E, TUBB1, TUBB2A, TUBB8, TUBG1, TXNDC12, TXNL4A, TYMS, TYW1, TYW5, UBC, UBE2C, UBE2F, UBE3A, UBE3D, UBL5, UBXN10, UCN3, UFL1, UGT1A9, UGT2B17, UGT8, UHMK1, ULK1, ULK3, UMODL1, UNC5D, UNG, UPF3A, UQCC2, UQCC3, USO1, USP17L24, USP19, USP28, USP4, USP49, USP6, USP6NL, USP7, VAMP1, VANGL1, VCX, VDR, VEGFB, VIT, VKORC1, VPS18, VPS35, VPS4A, VPS51, VWF, WASHC2C, WDR19, WDR36, WDR41, WDR48, WDR6, WDR81, WEE1, WNT1, WNT11, WNT16, WNT3A, WNT4, WNT6, WNT7A, XCL1, XIAP, XPC, XRCC1, XRCC4, YBX3, YIF1B, YIPF4, YJU2, YOD1, YWHAB, YWHAH, ZBED3, ZBP1, ZBTB1, ZBTB49, ZBTB7A, ZC3H12A, ZC3H12B, ZC3H18, ZDHHC15, ZDHHC21, ZFP36, ZFP57, ZFY, ZFYVE26, ZFYVE27, ZIC1, ZMYND8, ZNF219, ZNF264, ZNF335, ZNF440, ZNF488, ZNF554, ZNF653, ZNF703, ZNF746, ZNFX1, ZNRF4

Column: mmc5.xlsx-h_all_v2022_1_Hs_symbols-Unnamed_127
Genes (1476): AAAS, AAMP, ABCB4, ABCB7, ABCC1, ABCG4, ABCG5, ABHD4, ABITRAM, ABL2, ACAD11, ACADSB, ACADVL, ACAP3, ACE, ACE2, ACIN1, ACKR1, ACKR2, ACOT11, ACOX2, ACP2, ACSM3, ACTN1, ACTN3, ACTN4, ACTR8, ADAM17, ADAM30, ADAMTS1, ADAP1, ADAR, ADCY6, ADCY9, ADGRF5, ADH5, ADIPOQ, ADM, ADORA1, ADORA2A, ADRA2A, ADRB2, ADSS2, AGAP6, AGER, AGO4, AGPAT5, AGT, AGTR1, AGXT, AHR, AHSG, AIDA, AK1, AKAP6, AKAP8L, AKR1D1, AKT1, ALDH1A1, ALDH9A1, ALKAL1, ALKBH1, ALMS1, ALOX15, ALX3, AMDHD1, AMER1, AMFR, AMIGO1, ANAPC10, ANAPC13, ANAPC7, ANK1, ANKRD1, ANKRD27, ANTXR2, ANXA3, AP1B1, AP1G1, AP2A2, AP2S1, APBB2, APEX1, APLNR, APLP2, APOA1, APOA4, APOB, APOC1, AQP1, AQP10, ARFGAP2, ARFGEF3, ARHGDIA, ARHGEF40, ARID1B, ARID4B, ARL10, ARL2BP, ARMCX6, ARNT, ARPC1A, ARRDC3, ARV1, ASCL1, ATF2, ATF4, ATF7IP, ATG5, ATM, ATP13A3, ATP1B3, ATP2A3, ATP2B2, ATP2B3, ATP4A, ATP5ME, ATP6V0A1, ATP6V0E1, ATP6V1A, ATP6V1B2, ATP7A, ATP8A2, ATP8B3, ATXN1L, AURKA, AUTS2, AVP, AVPR1A, AZIN1, AZIN2, B2M, B3GLCT, B3GNT9, B4GALT7, BACE1, BAD, BAK1, BAX, BBS2, BCL10, BCL2, BCL2L1, BCL7B, BET1L, BLK, BLOC1S6, BMP4, BMP6, BOD1L2, BPIFC, BRAF, BRD1, BRDT, BRSK1, BSN, BSND, BST1, BST2, BTBD17, BUB3, C14orf39, C1QA, C1QC, C1QTNF12, C1QTNF5, CA1, CA4, CACNA2D1, CALB1, CALCR, CALM3, CAMK2D, CAMKK2, CAMSAP2, CAMSAP3, CAPG, CAPN7, CARD14, CARD9, CARMIL1, CASP3, CASP8, CASQ1, CASR, CATSPER2, CATSPERT, CAV1, CAV3, CBY1, CCDC61, CCDC93, CCL21, CCL5, CCL7, CCNA1, CCNB2, CCNG1, CCNY, CCR6, CCT8L2, CD109, CD14, CD160, CD1A, CD244, CD33, CD38, CD40LG, CD59, CD74, CD81, CDC23, CDC25A, CDC26, CDC5L, CDHR1, CDKL4, CEACAM1, CELSR1, CENPE, CEP250, CFAP99, CGAS, CHD1, CHFR, CHMP2A, CHMP4B, CHMP7, CHP1, CHRAC1, CHRD, CHRDL1, CHRM2, CHRM5, CHRNB3, CHST2, CIDEA, CKS2, CLASP1, CLASP2, CLCA4, CLCN3, CLDN18, CLDN3, CLDN9, CLEC12B, CLIC4, CLN5, CLTC, CLU, CMA1, CNGA1, CNMD, CNOT7, CNP, CNR1, COG5, COL2A1, COL4A4, COL5A3, COPA, COPRS, COPS5, COPS8, CORO1A, COX6A1, CPAP, CPPED1, CPSF7, CPTP, CR1, CRABP1, CRABP2, CRADD, CREM, CRHR2, CRIPTO3, CSAD, CSE1L, CSF2, CSMD3, CSN3, CSNK1E, CSNK2B, CSRP3, CST7, CSTB, CTAGE6, CTBP2, CTC1, CTF1, CTNNA1, CTNNB1, CTNNBIP1, CTNND1, CTNND2, CTSD, CTSG, CTSL, CTSZ, CX3CL1, CX3CR1, CXCL11, CXCL14, CXCL2, CXCL8, CXCR4, CYBA, CYFIP1, CYFIP2, CYP11B2, CYP1A1, CYP27B1, CYP3A43, CYP4B1, CYP4F12, CYRIB, CYTH2, DAB2, DAPK1, DAPK3, DCDC2C, DCTN4, DCX, DDB1, DDIT3, DDX59, DEFA3, DEFA6, DEFB124, DENND3, DGAT1, DGKK, DHRS11, DHRS7C, DHX32, DIP2B, DIS3, DISC1, DLD, DLG1, DLL4, DMTN, DNA2, DNAI2, DNM1, DNM2, DNM3, DNMT1, DOK2, DPM2, DRC4, DRD2, DROSHA, DSTYK, DTNA, DUSP1, DUSP10, DUSP12, DUSP19, DYNLL2, DYNLT2B, DYNLT3, DYRK1A, ECPAS, EDN1, EDNRA, EFNA1, EFNB3, EGFR, EGR1, EGR2, EIF2AK4, EIF2B5, EIF3J, EIF4A2, ELANE, ELOVL1, ELOVL5, EMD, ENO1, ENTPD2, EPAS1, EPHA1, EPHA2, EPHA4, EPHA5, EPN1, EPO, EPPK1, ERCC2, ERG28, ETAA1, ETFB, ETS1, ETV2, EXOC2, EXOC4, EXOSC2, EXPH5, EXT1, EZH2, F12, F2RL1, F2RL3, FABP1, FADS6, FAF1, FAM20C, FANCM, FASN, FBH1, FBLN1, FBN1, FBP1, FBXL14, FBXL20, FBXL3, FBXO15, FBXO27, FBXO30, FBXO45, FCGR1A, FCGR2B, FCN1, FDX1, FDXR, FER, FGF13, FGF2, FGF23, FGF4, FGFBP3, FGFR1, FGFR2, FIGNL1, FLT3, FLT3LG, FMNL1, FNIP1, FOSL1, FOXA2, FOXF1, FOXK2, FOXL2, FOXN2, FOXO1, FRMD8, FRZB, FSHR, FST, FTO, FURIN, FUT1, FUT7, FXYD3, FYN, FZD2, FZD3, FZD5, G6PC1, GABARAPL1, GABRA3, GABRB1, GABRB2, GABRB3, GABRD, GANC, GAS6, GATA1, GATA3, GATA4, GBA3, GBF1, GBP1, GCK, GDF6, GDF9, GDPGP1, GFAP, GFI1, GGT7, GHRL, GID8, GIP, GJA10, GJA5, GLDN, GLG1, GLI1, GLMN, GLO1, GNA15, GNAI1, GNAI2, GNAT1, GNB3, GNG11, GNRH2, GOLGA8H, GOPC, GP1BA, GP1BB, GP5, GPAA1, GPAT2, GPATCH3, GPD1L, GPIHBP1, GPM6A, GPR160, GPR20, GREM1, GREM2, GRHL2, GRID2, GRIK5, GRIN2A, GRIN2B, GRIN2C, GRIN3A, GRM1, GRM3, GRN, GSDMA, GSDME, GSK3A, GSK3B, GSN, GSTA2, GTF2A1L, GUSB, GYPA, GZMM, H1-10, H2AC16, H2AC19, H2AC20, H2BC26, H2BC3, H2BC4, H2BC5, H2BC6, H3-3A, H3C1, H3C10, H3C11, H3C6, H3C7, H3C8, H4C13, H4C4, HACD1, HACD2, HADHA, HAND2, HAS1, HAUS1, HAUS6, HAVCR2, HCK, HCN2, HDAC2, HDAC9, HECTD1, HENMT1, HERC2, HES1, HEXB, HFE, HIPK1, HLA-DOA, HLA-DQB2, HLA-DRB3, HLA-DRB5, HLA-E, HMGA2, HMGB1, HMGB2, HMGB3, HMGCR, HMOX1, HNF1B, HNRNPA3, HNRNPAB, HOXA7, HOXA9, HOXB7, HPCA, HPD, HPRT1, HSCB, HSD11B2, HSP90AA1, HSPA1A, HSPA1B, HSPA2, HSPA4, HSPA5, HSPB6, HSPG2, HTR2A, HTR2C, HTR3D, HTT, HUS1, HYAL2, IDUA, IFNA13, IFNA17, IFNA8, IFT140, IFT20, IFT22, IFT54, IFT80, IGF1, IGF1R, IGF2, IGFBP3, IHO1, IKZF3, IL10, IL10RB, IL12A, IL12B, IL13, IL13RA2, IL17RD, IL18RAP, IL1B, IL1R1, IL2, IL21, IL22RA1, IL23A, IL23R, IL4, IL6, IL6ST, IL9R, IMPDH1, IMPDH2, INO80, INPP5D, INPP5J, INTS1, INTS7, IPO5, IQGAP3, IRAK1, IRS2, ISM1, ITCH, ITGA11, ITGA2, ITGA9, ITGB1, ITGB1BP1, ITGB2, ITGB3, ITLN1, ITPKA, ITPR1, IWS1, JAK1, JAK2, JAK3, JCAD, JMJD1C, JUP, KANK3, KAT2A, KAT7, KCNA1, KCNA2, KCNA5, KCNE2, KCNH2, KCNH3, KCNIP1, KCNJ15, KCNJ2, KCNK9, KCNQ1, KCNRG, KCNS2, KDM6B, KDR, KERA, KIF13A, KIF14, KIF17, KIF2A, KIF3B, KIFC1, KLF8, KLHDC8B, KLHL22, KLHL25, KLRC3, KMT2D, KPNA3, KPNA4, KPNB1, KRAS, KRT19, KRT6A, KRT80, KRTAP10-2, KSR2, LACC1, LACTB2, LAMB3, LAMP2, LAMTOR4, LARP1, LARP4B, LATS2, LCE1F, LCE3B, LCE3E, LCE4A, LCK, LDLR, LDLRAD4, LDLRAP1, LEF1, LGALS1, LGALS7B, LGALS9C, LHCGR, LHX5, LIAS, LIFR, LIG4, LIME1, LINGO1, LIPE, LIPF, LIPM, LMOD1, LORICRIN, LPIN1, LRFN5, LRGUK, LRP5, LRRC4, LRRC8C, LRRC8D, LSS, LTF, LY6G6F, LY6K, LYN, LYPLA1, LYST, M6PR, MACROH2A1, MAFG, MAL, MAP1LC3B2, MAP1S, MAP2K2, MAP3K11, MAP3K3, MAP4K1, MAP4K3, MAPK15, MAPK3, MAPK8, MARCHF7, MARCO, MARK1, MASTL, MAT1A, MATR3, MAX, MC4R, MCMDC2, MCU, MCUB, MDM2, ME1, MEA1, MEAF6, MED1, MED11, MED21, MEF2C, MEGF8, MEN1, MET, METTL3, METTL4, METTL8, MFHAS1, MFSD2A, MGAT1, MGMT, MGP, MIF, MIGA2, MITD1, MLEC, MLXIPL, MMAA, MMP12, MMP8, MMP9, MOS, MOV10L1, MPDZ, MPHOSPH6, MPP4, MPP7, MRPL1, MRPL10, MSH2, MSX1, MTA2, MTA3, MTARC1, MTHFD1, MTLN, MTMR6, MTOR, MTR, MUC21, MYD88, MYH11, MYL3, MYLIP, MYOD1, MYOF, NANOS3, NBEA, NBN, NCF1, NDFIP2, NDRG4, NDST1, NDUFA13, NDUFA7, NDUFAB1, NDUFAF1, NDUFB1, NDUFB2, NDUFB7, NDUFS2, NDUFS3, NDUFV1, NECTIN1, NECTIN2, NECTIN3, NEDD4, NEK10, NELFB, NEUROD1, NF1, NF2, NFE2L2, NKX2-1, NKX2-5, NKX6-2, NKX6-3, NLE1, NLGN1, NLGN2, NLRP2B, NMB, NMNAT3, NOCT, NOD2, NOS3, NOTCH2, NOX4, NPPA, NPPC, NPTN, NR0B2, NR1H4, NR4A1, NRG1, NRP1, NSD1, NSMCE2, NSRP1, NTMT1, NTNG1, NTRK2, NTRK3, NTS, NUDT15, NUP205, NUP93, ODAD2, ODAPH, OGDH, OIT3, OLA1, OMA1, OOEP, OR10AC1, OR11H6, OR13C8, OR1C1, OR1D4, OR1S1, OR52A1, OR5A1, OR5B21, OR5T2, OR8I2, ORC5, ORMDL2, OSM, OSR2, OTC, OTX2, OXA1L, OXCT1, P2RX3, P2RX4, P3H2, PABIR1, PAFAH1B1, PAFAH1B2, PAK3, PALLD, PALM, PALS1, PANK1, PANX3, PARK7, PARL, PARP1, PARP11, PARP9, PARVB, PATZ1, PAWR, PAX6, PAX8, PBX1, PCBD1, PCDH12, PCDHGC3, PCID2, PCK2, PCOLCE, PCOLCE2, PCSK1N, PCSK2, PCSK5, PCSK6, PDCD10, PDE12, PDE1B, PDE3A, PDE4B, PDE4D, PDGFB, PDGFRA, PDHX, PDLIM3, PDXP, PECAM1, PEX13, PFKFB2, PFKP, PFN2, PGAP3, PHB2, PHLDA3, PHLDB1, PIAS1, PIAS2, PICK1, PIERCE2, PIEZO2, PIGC, PIGO, PIK3C2A, PIK3CA, PIK3CB, PIK3CD, PIK3CG, PIK3R5, PIK3R6, PIKFYVE, PIM1, PINX1, PIP5KL1, PIWIL2, PKD1, PKHD1, PKM, PKN2, PLA2G10, PLA2G1B, PLA2G4D, PLA2G4F, PLCB1, PLCG1, PLCXD3, PLEC, PLEK, PLK4, PLN, PLSCR1, PLXNA2, PML, PNLIPRP3, PNPLA3, PNPLA8, POLA1, POLG, POLR2A, POLR3A, POLR3G, POM121C, POPDC1, POU4F2, PPARGC1A, PPFIA3, PPFIBP1, PPIAL4D, PPIE, PPIL4, PPP1CA, PPP1R13L, PPP1R2, PPP1R3A, PPP2CA, PPP2R1A, PPP3CA, PPP3CB, PPP3R1, PPP4R2, PPRC1, PRDM5, PRICKLE1, PRKAA1, PRKACA, PRKAR1A, PRKCA, PRKCD, PRKCE, PRKCG, PRKD1, PRKDC, PRM3, PRORP, PROS1, PSAPL1, PSEN1, PSMB5, PSMB9, PSMC6, PSMD1, PSMD2, PSMD4, PSMD6, PSME2, PSTPIP1, PTAFR, PTCH1, PTEN, PTGIS, PTK2, PTK2B, PTPN11, PTPN22, PTPRC, PTPRG, PTPRK, PTPRO, PTX3, PUM1, PUM2, PURA, PYHIN1, QRSL1, RAB12, RAB19, RAB1B, RAB29, RAB31, RAB32, RAB34, RAB3A, RAB5A, RAB6C, RABGEF1, RAC2, RAD51, RAD51B, RAP1A, RAPGEF1, RASA1, RASA2, RASSF2, RB1, RBL1, RBM8A, RBMXL2, RBP2, RBPMS, RBX1, RECK, REEP6, RET, REXO2, RFLNB, RGCC, RGN, RGPD3, RGS2, RGS7, RHOBTB3, RHOF, RHOH, RIPK1, RIPK3, RIPOR2, RLBP1, RNF167, RNF185, RNF19B, RNF38, RNMT, ROBO1, ROCK1, ROCK2, RORA, RPA2, RPGR, RPL10L, RPL30, RPL32, RPL7, RPS10, RPS15A, RPS19, RPS24, RPS27, RPS4Y2, RPS6, RPUSD4, RRAGA, RSAD2, RUNX2, RYK, RYR3, S100A7, S100A9, SACK1B, SAMD4A, SARM1, SCG2, SCG3, SCN1A, SCN4B, SCNN1B, SCT, SCX, SEC11A, SEC13, SEC61A1, SELP, SEMA3B, SEMA3F, SEMA4C, SEMA5B, SEMA6A, SEMA7A, SENP2, SERGEF, SERPINB2, SERPINB6, SERPINE2, SF3B1, SF3B3, SGCB, SGMS1, SGO1, SGO2, SH3BP1, SH3KBP1, SH3PXD2A, SHH, SHROOM2, SHROOM4, SIRT1, SIRT2, SIX5, SKA3, SKI, SLC10A6, SLC12A5, SLC14A1, SLC17A1, SLC17A6, SLC1A1, SLC1A2, SLC22A2, SLC25A12, SLC25A20, SLC25A22, SLC25A25, SLC25A26, SLC25A5, SLC26A8, SLC27A6, SLC2A3, SLC36A2, SLC36A3, SLC39A14, SLC39A8, SLC3A1, SLC43A3, SLC44A4, SLC45A2, SLC45A3, SLC4A2, SLC5A11, SLC6A9, SLC8A2, SLC8A3, SLC9A1, SLC9A5, SLC9B2, SLCO1B3, SLMAP, SMAD3, SMAD4, SMAD5, SMAD6, SMAD7, SMARCA5, SMARCD3, SMC1A, SMC5, SMNDC1, SMO, SMPD3, SMPDL3B, SMTNL1, SMYD2, SMYD3, SNAI2, SNCA, SND1, SNX18, SNX5, SOD2, SORL1, SOX1, SOX13, SOX17, SPHK1, SPIDR, SPRED1, SPRY2, SPTA1, SPTBN1, SQLE, SRC, SRD5A3, SRF, SRI, SRSF2, SRSF6, SSTR1, ST8SIA5, STAM, STAR, STARD10, STEAP4, STK26, STK33, STK38L, STK39, STKLD1, STX7, STXBP1, STXBP6, STYXL1, SULF1, SUMO1, SUMO3, SVIL, SVOP, SYK, SYT1, SYT10, SYT13, SYT6, SYT7, SYTL2, TAB2, TACR3, TACSTD2, TAF8, TAFAZZIN, TBC1D1, TBC1D21, TBC1D3C, TBCD, TBL3, TCAF1, TCL1A, TCN1, TCN2, TECR, TEKT4, TFRC, TGFB2, TGFBR1, TH, THBS1, THRA, TICAM2, TIE1, TIMELESS, TIMM8B, TIRAP, TJP1, TMCC1, TMED1, TMED4, TMEM107, TMEM108, TMEM167A, TMEM175, TMEM223, TMEM225, TMEM231, TMEM38B, TMEM39A, TMEM9B, TMIGD3, TMOD2, TMSB15B, TMTC3, TNF, TNFAIP6, TNFRSF10A, TNFRSF12A, TNFRSF21, TNFSF11, TNMD, TNNC1, TNR, TNRC6B, TNS2, TOMM20, TOP2A, TP53BP1, TP53BP2, TP53INP1, TP53RK, TRAK2, TRAPPC14, TRAPPC9, TRIAP1, TRIB2, TRIM15, TRIM26, TRIM32, TRIM39, TRIM50, TRIM56, TRIM64, TRIP12, TRMT10C, TRMT11, TRMT2A, TRPA1, TRPC3, TRPV1, TRPV3, TRPV5, TSC1, TSGA10IP, TSLIG3C, TTC7B, TUBB2B, TUBB4A, TUBB4B, TUBG1, TWSG1, TXLNA, TYMS, U2AF1, UBA52, UBAC2, UBE2N, UBE2R2, UBE2U, UBE3A, UBR1, UBR5, UBXN7, UCHL1, UCK1, UCN, UCP2, UGT1A4, UNC13A, UNC80, UPP1, USH1G, USP1, USP17L5, USP2, USP51, USP8, UTP18, VAV2, VCP, VDAC2, VEGFC, VPS35, VPS4B, VPS51, VSTM2A, VWC2L, WDPCP, WDR1, WDR24, WDR5, WDR77, WEE1, WIF1, WIPF2, WIPI1, WNK1, WNT2, WNT4, WNT5A, WNT7B, WNT9B, WWTR1, XIRP2, XPO1, XRCC1, XRCC3, XRCC5, XRN2, XYLB, YBX1, YEATS4, YES1, YIF1B, YTHDF2, YWHAB, YY1, ZBTB7A, ZDHHC1, ZDHHC9, ZFP36L1, ZFPM1, ZFYVE27, ZMIZ1, ZMYND10, ZNF213, ZNF304, ZNF345, ZNF365, ZNF573, ZNF609, ZNF689, ZSWIM4
